Paper: PMC9528698 (part 25 of 51)
Source: Rummagene, which extracts columns of genes from supplementary tables. Genes are given as human symbols even where the study used another organism, and not in the table's order.

Column: NIHMS1835045-supplement-Supp_table_45_14.xlsx-control_PKP2-Gene
Genes (177): ABCC3, ABCG1, ABLIM3, ACP2, ADCY4, ADGRB3, ADGRE2, APOBR, BASP1, BATF, BCL3, BMF, C4BPB, CACNA1C, CBFA2T3, CCR1, CD14, CD200R1, CD209, CD38, CD44, CDCP1, CDH2, CENPF, CEP164, CLEC4G, CLEC7A, CMIP, CMKLR1, CNN3, COL1A2, COL3A1, COL6A3, COTL1, CPNE5, CR1, CTSA, CTSB, CTSC, CTSL, CTSZ, CYTH4, DAB2, DEF6, DMXL2, DTNB, DYSF, EBF2, EDIL3, EDNRA, EEPD1, EHBP1L1, EIF4G3, ENG, ENPP2, ENTPD1, EPAS1, EPHB2, FAM107B, FAM20A, FBXL7, FCGR1A, FCGR3A, FGF12, FHL2, FMNL1, FPR1, FPR3, GBP1, GK, GLIPR2, GNA15, GPC6, GRIP1, HEG1, HIF1A, HIVEP3, HMOX1, ICAM1, IGFBP4, IL21R, IL4R, IL7, ITGAX, JAK3, KIAA1217, KIFC3, KITLG, LDB2, LFNG, LILRA5, LILRB1, LILRB2, LILRB3, LILRB4, LIMCH1, LIMK2, LMTK1, LPAR5, LPAR6, LPCAT1, LRP1, LY96, MCC, MCOLN1, MGAT4A, MILR1, MKNK1, MPDZ, MPP1, MRC2, MTCL2, MYH6, MYO18B, MYO1G, NABP1, NAIP, NEURL2, NRAP, NRP1, NRP2, OGDH, PANK1, PDE1C, PDE9A, PFKFB2, PHLDB2, PIM1, PLAU, PLEKHG5, PLTP, POSTN, PRICKLE1, PRKAR1A, PRKCA, PSTPIP1, PTPN2, PTPRE, RASA3, RBM20, RCAN2, RELB, RELT, RILPL1, RUBCNL, RUNX1, RXRA, RYR2, S100A8, SACK1H, SDC3, SEMA4A, SH3RF3, SLC2A3, SLC45A4, SLC9A9, SMIM35, SMPDL3A, SOCS3, SORBS2, SREBF1, SRGAP3, SYNDIG1L, SYNE1, TBC1D30, TECRL, TGFBI, THBS1, TLE3, TMC6, TMEM163, TNC, TNFRSF10A, TYMP, VAV1, WEE1, ZNF710

Column: NIHMS1835045-supplement-Supp_table_45_14.xlsx-control_PVneg-Gene
Genes (43): ABCG1, ADCY4, ADGRE2, C4BPB, CD38, CD44, CENPF, COL3A1, COL6A3, CR1, CTSL, DAB2, EEPD1, EPAS1, FAM20A, FMNL1, FN1, FOSL2, FPR3, IL21R, IL7, KIFC3, LILRA5, MBOAT7, MYH6, NEURL2, NRP2, PIM1, PLAU, PLSCR1, POSTN, PRICKLE1, PSTPIP1, RASSF2, SEL1L3, SEMA4A, SLC2A3, SOCS3, TGFBI, THBS1, TNC, VAMP5, ZSCAN31

Column: NIHMS1835045-supplement-Supp_table_45_14.xlsx-control_RBM20-Gene
Genes (43): ABCG1, ADARB1, ADGRE2, ALS2CL, BASP1, C4BPB, CACNA1C, CBFA2T3, CCL2, CCR1, CD209, CLEC4G, CLEC7A, COL6A3, CR1, CTSL, EEPD1, ENPP2, FAM20A, FCGR3A, FGF12, FPR1, FPR3, HIF1A, HIVEP3, HK3, ICAM1, IL21R, ITGAX, KIFC3, KITLG, LST1, MILR1, NABP1, NPDC1, NRP2, PDE1B, PDE1C, PTPRE, RHOU, SDC3, SMPDL3A, TNC

Column: NIHMS1835045-supplement-Supp_table_45_14.xlsx-control_TTN-Gene
Genes (213): ABCC3, ABCG1, ABLIM3, ADA, ADAM28, ADAM9, ADARB1, ADCY4, ADGRE2, ARHGAP9, ARMC2, ASPN, ATF5, ATP2B1, ATP8B4, B3GNT2, BASP1, BATF, BCL3, BHLHE40, BRCA2, C4BPB, CBFA2T3, CCL2, CCR1, CD14, CD200R1, CD209, CD38, CD44, CDCP1, CHST15, CIITA, CLEC4G, CLEC7A, CMIP, CNN3, COL19A1, COL3A1, COL4A2, COL5A1, COL6A3, COLEC12, CR1, CREM, CTSA, CTSB, CTSC, CTSL, CTSZ, CYTH4, DAB2, DENND2A, DMXL2, DNMT3A, DOCK10, DOK2, DOK3, DTNB, DYSF, EEPD1, EHBP1L1, EHD1, EMILIN2, ENG, ENPP2, EPAS1, EPB41L3, EPHB2, EXT1, FAM107B, FAM20A, FCGBP, FCGR3A, FGF13, FLOT1, FN1, FOSL2, FPR1, FPR3, FSIP1, FYB1, GALM, GK, GLIPR2, GNA15, GPC6, GPRIN3, GRAMD4, HAVCR2, HEATR3, HEG1, HIF1A, HIVEP1, HIVEP3, HMOX1, HS3ST2, ICAM1, IER3, IGFBP4, IGSF6, IL10, IL21R, IL4R, IL7, ITGAX, JAK3, KIFC3, KITLG, LDB2, LFNG, LGMN, LILRA6, LILRB1, LILRB2, LILRB5, LIMK2, LITAF, LMTK1, LPAR5, LPAR6, LPCAT1, LRP1, LST1, LY96, MARCHF2, MARCKS, MARCO, MCC, MGAT4A, MILR1, MKNK1, MPP1, MRC2, MSR1, MX2, MXD1, MYO1F, MYO1G, NABP1, NADK, NAIP, NAMPT, NEURL2, NFAM1, NHS, NLRP12, NOD2, NOTCH1, NRP2, OTOA, PCED1B, PDE9A, PIM1, PLAU, PLAUR, PLD2, PLSCR1, PLTP, POSTN, PPARD, PRKCA, PSAP, PSTPIP1, PTPN2, PTPRE, RASGRP3, RASSF2, RELB, RELT, RGS2, RHOU, RNF150, RUBCNL, SACK1H, SCIMP, SEL1L3, SEMA4A, SH3RF3, SHISA5, SLC16A10, SLC2A3, SLC38A12, SLC45A4, SLC9A9, SMIM35, SMPDL3A, SNX6, SOCS3, SPTBN5, SRGAP3, ST18, ST3GAL1, STK32B, SV2B, TFRC, TGFBI, THBS1, TMC6, TMC8, TMEM163, TMEM94, TNC, TPM4, TPRG1, TTYH3, TYMP, UNC5B, USP36, VAV1, VCAN, ZFP36L1, ZNF710

Column: NIHMS1835045-supplement-Supp_table_51_11.xlsx-PKP2_control-Gene
Genes (6): CCL3, CCL4, CD69, FNDC3B, LINGO2, ZFP36

Column: NIHMS1835045-supplement-Supp_table_11_8.xlsx-LMNA_control-Gene
Genes (1111): ABAT, ABCC8, ABCD2, ABCE1, ABCG2, ABHD2, ABTB2, ACADL, ACE2, ACOT9, ACOX3, ACSL4, ACSM5, ACSS3, ACTN1, ACVR1, ADAM22, ADAMTSL1, ADGRB3, ADGRG7, ADGRL3, ADH4, ADNP2, AFF1, AGPAT5, AIFM1, AK3, AKIRIN2, AKT1, AKTIP, ALAD, ALCAM, ALDH1L1, ALDH6A1, ALDOB, ALG13, ALKAL2, AMOTL2, AMPH, ANAPC10, ANAPC4, ANK2, ANKDD1B, ANKRA2, ANKRD17, ANKRD30BL, ANKRD31, ANKRD33B, ANKRD50, ANTXR1, ANTXR2, APBA1, APBB2, APC, APP, APPL2, APTX, AREG, ARFGAP1, ARFGEF3, ARGLU1, ARHGAP1, ARHGAP10, ARHGAP24, ARHGAP26, ARHGAP42, ARHGEF6, ARHGEF9, ARK2N, ARL13B, ARMC8, ARRDC3, ARSJ, ASCC3, ASNS, ASPG, ASPH, ATAD2, ATG13, ATG2B, ATG4A, ATOH8, ATP10D, ATP2C1, ATP6V1B2, ATP6V1C1, ATP6V1H, ATP7B, ATP8A1, ATP8B1, ATP9B, ATPSCKMT, ATRNL1, ATXN7L1, AZIN1, B3GALT5, BACH1, BACH2, BBS12, BBS7, BBX, BCL2, BCL2L1, BDH2, BEND6, BEX1, BEX2, BICC1, BICD1, BIN3, BLTP1, BMP2K, BOD1L1, BRD8, BRINP1, BTBD8, BTG1, C14orf132, C16orf89, C1QTNF7, C1orf21, C21orf91, C2CD2, C4orf33, C5AR1, C5orf46, C5orf47, C6, C6orf62, C8orf88, CA8, CACNA2D1, CALB1, CALD1, CAMK2B, CAMK2D, CAMLG, CASD1, CASP3, CASP4, CAST, CASTOR2, CAT, CBFB, CC2D2A, CCDC149, CCDC158, CCDC171, CCDC191, CCDC6, CCDC82, CCDC93, CCNB1IP1, CCND1, CCNH, CCNI, CCSER1, CD226, CD274, CDC14A, CDC37L1, CDC50A, CDHR3, CDK14, CDK19, CDKL5, CDKN1A, CENPC, CENPN, CEP120, CEP126, CEP170B, CEP44, CEP76, CERS6, CERT1, CETN3, CFAP221, CFAP58, CFAP61, CFAP69, CFL2, CHD7, CHIC2, CHLSN, CHODL, CHORDC1, CHST3, CIP2A, CLASP1, CLEC16A, CLHC1, CLSTN2, CNGB1, CNKSR3, CNOT6L, COBL, COL12A1, COL19A1, COL23A1, COL9A1, COLQ, COTL1, CPAP, CPEB4, CPED1, CPLX1, CPNE8, CRACR2A, CREB5, CRIM1, CRYBG3, CSGALNACT2, CSRNP2, CTBP1, CTDP1, CUL1, CYB5R4, CYLD, CYP2U1, DBF4, DCBLD2, DCLK1, DCLK2, DCPS, DCUN1D2, DDB2, DDX60, DDX60L, DGKG, DGKH, DHCR7, DHRSX, DHX15, DHX36, DIAPH1, DIP2B, DIPK1B, DIPK1C, DIXDC1, DLD, DLG5, DLGAP1, DLGAP4, DMTF1, DNAAF11, DNAI1, DNAI3, DOCK4, DOCK5, DOK6, DOK7, DOP1A, DPYSL2, DPYSL3, DROSHA, DSE, DYM, DYNC1I1, DYRK1A, DZIP1, DZIP3, ECHDC3, EDA2R, EDEM1, EDNRA, EED, EEF1A1, EEF1A2, EFNA5, EFR3A, EGLN3, EIF2AK3, EIPR1, ELF1, ELMOD2, ELOVL6, ELP1, ELP2, ELP4, ENAM, ENKD1, EPAS1, EPB41L4B, EPC2, EPG5, EPHA7, EPHX2, ERAP1, ERBIN, ERC2, ERCC4, ETFDH, ETV1, EVA1C, EXOC1, EXOC3, EXT1, FAM110B, FAM120B, FAM135A, FAM13A, FAM193A, FAM194C, FAM20C, FAM219A, FAM241A, FAM47E-STBD1, FARP1, FAT3, FAT4, FBXL3, FBXO30, FBXO34, FBXO4, FBXO8, FECH, FEM1C, FERMT2, FGD4, FGF2, FGFR1OP2, FILIP1, FKBP5, FLACC1, FLI1, FLNA, FLNC, FMR1, FNDC3B, FNIP2, FOCAD, FOXO1, FOXO3, FOXP2, FREM2, FRMD4B, FRY, FRYL, FTCDNL1, FYN, G2E3, GABPA, GABPB2, GABRB1, GAK, GALNT1, GALNT10, GALNT17, GALNT18, GALNT7, GATB, GBA2, GBE1, GCNA, GDAP1, GDI1, GEMIN8, GEN1, GFOD1, GHR, GLI3, GLRB, GLS, GLT8D2, GNB3, GNL3L, GOLGB1, GPAT3, GPCPD1, GPHN, GPR137C, GPR173, GPR63, GPRASP1, GPRASP2, GRB10, GREB1L, GRIA3, GRM1, GSTCD, GSTO2, GTF2A1, GTF2IRD1, GTF3C3, GUF1, GULP1, GYG1, HACE1, HACL1, HAUS6, HBA1, HBA2, HBB, HBEGF, HBP1, HDAC4, HDAC7, HDAC8, HDAC9, HEG1, HEPH, HERC3, HERC6, HIPK2, HMGB1, HMGB2, HMGCS1, HMGN1, HMGXB3, HNMT, HNRNPD, HPRT1, HSPA2, HSPA4L, HSPA8, HSPH1, HTATSF1, HTT, HYAL4, IDS, IER5, IFT43, IFT54, IFT57, IFT74, IFTAP, IGFBP2, IGSF11, IGSF5, IKZF2, IL31RA, IL6ST, IL7, ILDR2, IMPA1, INPP4B, INPP5D, INTS1, INTS12, INTS13, INTS3, INTS6L, INTU, IP6K3, IPO11, IPO5, IQCJ-SCHIP1, IQSEC2, IQUB, IRF6, IRS2, ITGA5, ITGB8, ITPR2, JADE1, JAK2, KALRN, KANK1, KATNAL2, KATNIP, KCNJ3, KCNMB2, KCTD8, KDM3A, KDSR, KIAA0232, KIAA0825, KIAA1191, KIAA1217, KIF24, KLF12, KLF15, KLF9, KLHL2, KLHL3, KLHL36, KLHL4, KLHL9, KLRD1, KPNA3, KPNA4, KRABD3, LAMA3, LAP3, LAS1L, LDLRAD4, LEMD3, LEPR, LIAS, LIFR, LIG4, LIMA1, LIN54, LIN7A, LMLN, LMO7, LMOD1, LMTK2, LNPEP, LNX1, LONRF1, LPIN1, LRCH2, LRRC1, LRRCC1, LRTM3, LSM1, LSMEM1, LTBP1, LTC4S, LTN1, LUC7L2, LYAR, MACROH2A1, MADD, MAEA, MAFK, MAGI2, MAGT1, MAIP1, MAML2, MAMLD1, MAN1B1, MAN2A1, MAOA, MAP1B, MAP2, MAP3K7, MAP3K7CL, MAP7D3, MAP9, MAPK10, MAPRE2, MATN2, MB21D2, MBIP, MBNL1, MBOAT2, MCAM, MCM4, MED12, MED12L, MED14, MED30, MERTK, METTL14, METTL6, MFAP3, MICAL2, MID1, MIER3, MIPEP, MIS18BP1, MKLN1, MLLT3, MMGT1, MMP24OS, MMUT, MOB1B, MORC4, MOSPD1, MPDZ, MRFAP1, MSH3, MSH4, MSS51, MT-CO3, MT-ND5, MTCL1, MTFR1, MTHFD2L, MTM1, MTMR1, MTMR14, MTPN, MTURN, MTUS1, MXD4, MYBL1, MYCBP2, MYL4, MYLK, MYO6, MYOZ2, NAAA, NACA, NACA2, NAF1, NAIP, NAV2, NAXD, NBDY, NBN, NCKAP5, NCKIPSD, NCOA2, NCR3LG1, NDFIP2, NEB, NEDD4L, NEK1, NEK3, NELFA, NEU3, NEURL1B, NFE2L1, NFKB1, NFKBIA, NID2, NNAT, NNMT, NOM1, NOP14, NOVA1, NPAS3, NPNT, NPPA, NPPB, NRIP1, NRXN3, NSDHL, NSG2, NSUN2, NUDT16, NUDT9, NUP54, NUP62CL, OBI1, OCRL, ODC1, OGDHL, OGFRL1, OGT, ORC3, OSBPL11, OSBPL1A, OSBPL6, OSGIN2, OSMR, OTUD6B, OTULIN, OXCT1, P2RY6, P3H2, P3H3, PACRGL, PAG1, PALLD, PALM2AKAP2, PAM, PANK3, PANX1, PAPLN, PAQR3, PARD3B, PARP8, PARVA, PAXBP1, PCCA, PCDH7, PCDH9, PCNT, PCNX4, PCSK5, PDCD1LG2, PDCD4, PDCD6, PDE3B, PDE7A, PDGFC, PDLIM1, PDS5A, PDZD2, PEBP4, PEX2, PFKL, PGAP2, PGCKA1, PGM3, PHF14, PHF20L1, PHF3, PHKA2, PHLDA1, PHLPP1, PHYHD1, PIGG, PIGP, PIK3C3, PIK3CA, PIK3R1, PIP4P2, PKD2, PKNOX1, PLAGL2, PLCB4, PLCE1, PLEC, PLEKHA2, PLGRKT, PLRG1, PLXDC2, PLXNA1, PNCK, POFUT2, POLA1, POLB, POLN, POP1, PPARGC1A, PPEF1, PPID, PPM1B, PPM1K, PPM1L, PPP1CB, PPP1R9A, PPP2CB, PPP2R2B, PPP2R3C, PPWD1, PRDM11, PRDM5, PREP, PRICKLE1, PRICKLE2, PRIMPOL, PRKCH, PRKD1, PRKDC, PRKG2, PROM1, PROS1, PSD3, PSMD14, PSME4, PSMF1, PSPH, PTCD2, PTCHD4, PTK2B, PTPN1, PTPN11, PTPN13, PTPN14, PTPN21, PTPRM, PTTG1IP, PUM3, PUS10, PWWP3B, PXN, PXYLP1, QTMAN, RAB11FIP1, RAB20, RAB28, RAB31, RAB40A, RAD21, RAD51B, RADX, RAG1, RAI14, RAI2, RANBP17, RAP2A, RAP2C, RAPGEF2, RARS2, RASL11B, RB1CC1, RBCK1, RBM22, RBM26, RBM38, RBMS3, RBMX, RBPMS, RCHY1, RCL1, RECK, REEP1, RELCH, RELL1, REPS2, RFX3, RHBDD1, RHOBTB1, RICTOR, RIDA, RIMOC1, RMDN2, RND3, RNF146, RNF150, RNF152, RNF175, RNF19A, RNF217, RNF38, RNGTT, ROCK2, RPGR, RPL9, RPS6KA2, RRAS2, RRBP1, RRM2B, RTN3, RTN4, RTTN, RUNDC3B, RUSC2, RYBP, SACS, SAMD12, SAMHD1, SAMTOR, SAP30, SCARB2, SCFD2, SCGB3A2, SCLT1, SCN3B, SCRIB, SDAD1, SDC2, SDSL, SEC24B, SEC24D, SEC31A, SEL1L, SENP6, SERPINI1, SETBP1, SETD3, SETD7, SETDB2, SF3B1, SGCE, SGCG, SGMS2, SGTB, SH3BGR, SH3BGRL2, SH3RF1, SH3RF3, SH3YL1, SHQ1, SHROOM3, SIDT2, SIPA1L1, SIRPA, SLAIN1, SLAIN2, SLC10A7, SLC15A4, SLC16A9, SLC1A3, SLC20A2, SLC22A5, SLC25A14, SLC25A21, SLC25A27, SLC25A29, SLC25A30, SLC25A32, SLC25A40, SLC2A9, SLC35G1, SLC37A1, SLC38A6, SLC39A8, SLC48A1, SLC4A7, SLC66A2, SLC6A12, SLC6A6, SLC6A8, SLC7A2, SLC7A8, SLC9A6, SLC9B1, SLC9B2, SLCO1C1, SLIT2, SLITRK4, SLX4IP, SMAD1, SMAD4, SMARCA1, SMARCA2, SMARCA5, SMC6, SMOC2, SMPX, SMU1, SNCA, SNTA1, SNX13, SOBP, SOCS1, SOCS2, SORT1, SOS2, SPATA6L, SPCS3, SPEF2, SPINK1, SPIRE1, SPMIP1, SPMIP2, SPMIP6, SPOCK1, SPRED2, SQLE, SRCIN1, SREK1, SRPX, SSPN, ST3GAL4, ST3GAL6, ST8SIA5, STAG2, STAT4, STK38L, STS, STX18, STX3, STYXL1, SUSD6, SVIL, SYNE2, SYNE3, SYNPO2, SYT16, SYTL2, TAB3, TACC1, TACC3, TADA2B, TAF2, TANC2, TAPT1, TASP1, TBC1D1, TBC1D14, TBC1D19, TBC1D4, TBC1D8, TBC1D9, TBCK, TBPL1, TCTN1, TDP1, TDRD9, TEC, TENM3, TENT2, TEP1, TET2, TFDP2, TG, TGFB2, TGS1, THNSL2, THOC2, TMEM117, TMEM131L, TMEM164, TMEM185A, TMEM232, TMEM236, TMEM260, TMEM50B, TMEM71, TMEM8B, TMTC1, TMX3, TMX4, TNFRSF10B, TNFSF13B, TNKS, TOP1, TPD52L1, TPM3, TPP2, TPPP, TPRG1, TPST1, TRAF1, TRAF6, TRAPPC11, TRIM35, TRIO, TRIP11, TRPC1, TSC22D2, TSC22D3, TSC22D4, TSGA10, TSHZ1, TSPAN5, TTC39C, TTC8, TTLL7, TUBE1, TWSG1, TXK, TXLNB, TXLNG, TXNDC16, TXNL4A, TYRP1, UBA1, UBAC2, UBE2D3, UBL3, UBR5, UBXN2B, UBXN8, UCHL1, UCHL3, UGCG, UGGT1, UGGT2, ULK1, UNC79, UNC80, UPK1B, UPP1, UPRT, URB1, USO1, USP25, USP38, USP46, USP53, UST, UTP23, UVSSA, VAMP7, VBP1, VCL, VIPAS39, VLDLR, VPS41, VSTM2L, VWC2L, WASF3, WASHC2A, WASL, WDFY3, WDR13, WDR19, WDR41, WDR44, WDR91, WEE1, WFS1, WIPF3, WIPI2, WNT9A, WRN, WWC2, WWC3, XPC, XPO1, XPO7, XPR1, YAF2, YBX3, YTHDC1, YTHDF3, YWHAG, ZBTB1, ZBTB10, ZBTB16, ZBTB20, ZBTB49, ZC2HC1A, ZC3H13, ZCCHC7, ZCCHC9, ZDHHC14, ZDHHC21, ZDHHC9, ZFAND5, ZFHX4, ZMAT1, ZMIZ2, ZNF106, ZNF117, ZNF189, ZNF282, ZNF337, ZNF358, ZNF385D, ZNF407, ZNF423, ZNF516, ZNF532, ZNF622, ZNF727, ZNF736, ZNF827, ZRSR2, ZSCAN30, ZSWIM6

Column: NIHMS1835045-supplement-Supp_table_11_8.xlsx-PKP2_control-Gene
Genes (364): ABAT, ABCG2, ABTB2, ACADL, ACSL4, ACSS3, ADGRL3, AK3, AKTIP, ALDOB, ALG13, ANKRA2, ANKRD17, ANKRD33B, ANKRD45, ANTXR2, APPL2, APTX, ARFGEF1, ARHGAP24, ARHGAP26, ARHGAP42, ARHGEF9, ARL13B, ARMC8, ARRDC3, ARSJ, ASIP, ATAD2, ATG2B, ATP10D, ATP1B4, ATP2C1, ATRNL1, BCL2, BMP2K, C14orf132, C1orf21, C5orf46, C6, CA8, CASD1, CAST, CAT, CBFB, CCDC6, CCDC93, CCNB1IP1, CCNH, CD226, CDC37L1, CDKL5, CENPC, CEP44, CERS6, CFAP61, CFL2, CHD7, CHIC2, CLASP1, COBL, COL23A1, COTL1, CPEB4, CPED1, CPNE8, CREBRF, CRIM1, CTDSP2, CYP2U1, DAAM2, DDX60, DEPTOR, DGKG, DHRS3, DHX15, DIPK1C, DMAC2L, DNAJC3, DOCK5, DPP4, DPYSL2, DROSHA, DSE, DYNC1I1, DYRK1A, DZIP1, DZIP3, EDA2R, EDNRA, EFR3A, EPB41L4B, EPHA7, ERAP1, EXT1, EYS, F8, FAM135A, FAM13C, FAM47E-STBD1, FASTKD1, FGD4, FKBP5, FLACC1, FMR1, FNDC3B, FNIP2, FOCAD, FOXO1, FOXO3, FRRS1, GABPA, GABRB1, GIGYF1, GLRB, GPCPD1, GPHN, GPR137C, GREB1L, GRIA3, HBA1, HBA2, HBB, HBP1, HDAC4, HEG1, HEPH, HSD17B11, HSPA4L, HYAL4, IFT74, IGF2R, IGSF11, IL31RA, IL7, IPO11, IRF6, IRS2, ITPR2, JAK2, KANK1, KANSL1L, KCNJ3, KCTD8, KDM3A, KLF12, KLF15, KLF9, KLHL13, KLHL36, KLHL4, KRABD3, LAMA3, LANCL1, LDLRAD4, LEPR, LIFR, LIN7A, LMO7, LNPEP, LPIN1, MAGI2, MAML2, MAOA, MAP2, MAP3K5, MAP3K7, MAPRE2, MARCHF6, MBNL1, MBNL3, MBOAT2, MCMDC2, MED12L, MGAT5, MID1, MKLN1, MSH4, MT-CO3, MT1E, MTFR1, MTHFD2L, MTM1, MTMR1, MTMR14, MTUS1, MYOZ2, NAAA, NCOA2, NEDD4L, NEURL1B, NFE2L1, NFKBIA, NIPBL, NOVA1, OCIAD1, OGFRL1, OSBPL11, OSBPL1A, OSBPL6, P3H2, PARD3B, PARVA, PCCA, PCDH9, PCMTD1, PCSK5, PDCD4, PDE7A, PDZD2, PEBP4, PGAP2, PHF14, PHF3, PHIP, PHYHD1, PIK3C3, PIK3CB, PIK3R1, PIP4P2, PKD2, PLCE1, PLCL1, PLCZ1, PLEKHA2, PM20D2, POLA1, POLK, POU6F2, PPARGC1A, PPEF1, PPM1B, PPM1L, PRDM5, PRKCE, PRKD1, PRKDC, PROS1, PSD3, PTAR1, PTPN1, PTPN13, PTPN14, PTPRM, PWWP3B, RAB20, RAD21, RAD51B, RADX, RAI2, RB1CC1, RBPMS, RCL1, RELCH, RETREG1, RHBDL3, RIN2, RNF175, RNGTT, RPGR, RPS6KA2, RRAS2, RTTN, RUNDC3B, SENP6, SERINC1, SESN1, SETBP1, SH3BGRL2, SH3RF3, SHC4, SHROOM3, SLAIN2, SLC1A3, SLC25A30, SLC25A5, SLC66A2, SLC6A6, SLC7A8, SLITRK4, SLX4IP, SMAD4, SMARCA2, SMC6, SMIM8, SMOC2, SNAPC3, SNCA, SNX13, SNX14, SOBP, SOS1, SOS2, SP100, SPEF2, SPIN1, SPINK1, SPMIP2, SPMIP6, SPOCK1, SRSF6, ST3GAL4, ST8SIA5, STAG2, SYNE2, SYNE3, SYTL2, TBC1D1, TBC1D4, TBC1D8, TBCK, TENM3, TET2, TFDP2, TMEM140, TMEM164, TMEM232, TMEM245, TMEM260, TMTC1, TNNI1, TPP2, TRIP12, TRPC1, TSC22D3, TTC39C, TTLL7, TUBE1, TXK, TXLNB, TXNDC16, UGGT2, UHRF2, ULK1, UNC80, UPP2, URB1, USP25, USP53, UST, VPS41, VSTM2L, VSTM4, WASHC2A, WDR19, WNT9A, XPO1, XPR1, YAF2, YBX3, YWHAG, ZBTB16, ZC2HC1A, ZCCHC7, ZDHHC14, ZMAT1, ZNF106, ZNF189, ZNF208, ZNF358, ZNF407, ZNF516, ZNF727, ZNF827

Column: NIHMS1835045-supplement-Supp_table_11_8.xlsx-PVneg_control-Gene
Genes (350): ABCG2, ABTB2, ACADL, ACE2, ACSL4, ACSS3, ACVR1, ADGRL3, AFF1, AGPAT5, AK3, AKIRIN2, ALG13, AMPH, ANKRD17, ANKRD33B, ANTXR2, APTX, ARHGAP24, ARHGAP42, ARHGEF6, ARL13B, ARRDC3, ASCC3, ATAD2, ATP10D, ATP2C1, ATP8A1, ATP8B1, ATXN7L1, AZIN1, BACH2, BBX, BCL2, BICC1, BICD1, BLTP1, BMP2K, C14orf132, C21orf91, C5AR1, C5orf46, C6orf62, CA8, CACNA2D1, CAMK2D, CBFB, CC2D2A, CCDC6, CCDC82, CCNI, CCSER1, CD226, CD47, CDHR3, CEP44, CERS6, CFAP61, CHD7, CHIC2, CIP2A, CLASP1, CLHC1, CLOCK, CLSTN2, CNOT6L, COBL, COL12A1, COL8A1, COLQ, COTL1, CPED1, CREB5, CRIM1, CYB5R4, CYP2U1, DCBLD2, DCLK1, DDAH1, DDX60, DHFR, DHX15, DIPK1C, DIS3, DNAJC3, DOP1A, DPYSL2, DSE, DYRK1A, DZIP3, EDA2R, EEF1A1, EFNA5, EFR3A, ENAM, EPB41L4B, EPHA4, EPHA7, ERC2, ETV1, EXT1, EYS, FAM110B, FAM135A, FAM13C, FAM186A, FAM219A, FARP1, FAT4, FLACC1, FLI1, FNDC3B, FNIP2, FOCAD, FOXO3, FOXP2, FYN, GABRA4, GABRB1, GALNT18, GFM2, GHR, GLRB, GPR137C, GPR173, GRIA3, HDAC9, HERC6, HNMT, HNRNPD, HSD17B11, HSPA2, HYAL4, IGFBP2, IKZF2, IL1R1, IL7, IMPA1, INPP4B, IQCJ-SCHIP1, JAK2, KALRN, KCNA4, KCNJ3, KLF12, KLF9, KLHL13, KLHL36, KPNA4, LAMA3, LEPROTL1, LIMA1, LIN7A, LMBRD1, LMO7, LPCAT2, LTBP1, MAGI2, MAP1B, MAP2, MAP3K7, MAP3K7CL, MATN2, MBNL1, MED12L, MID1, MKKS, MLLT3, MPDZ, MT-ATP6, MT-CO1, MT-CO2, MT-CO3, MT-CYB, MT-ND1, MT-ND3, MT-ND4L, MT-ND5, MTHFD2L, MTURN, MYO6, NAAA, NBDY, NBEAL1, NCKAP5, NCOA2, NCR3LG1, NDFIP2, NEB, NEDD4L, NEURL1B, NFIB, NOVA1, NPNT, NPPA, NPPB, NRXN3, NSUN3, OCIAD1, OSBPL1A, OSMR, P3H2, PAG1, PCCA, PCDH9, PCMTD1, PCSK5, PDE7A, PDGFC, PDZD2, PHF3, PHIP, PHLDA1, PHLPP1, PIK3CB, PIP4K2A, PIP4P2, PIWIL4, PKD2, PKNOX1, PLAG1, PLCE1, PLCZ1, PLEKHA2, PM20D2, POLK, PPP1R12A, PPP1R9A, PPP2R2B, PPWD1, PRDM5, PRICKLE2, PRIMPOL, PRKCH, PRKDC, PROS1, PTAR1, PWWP3B, PXDNL, QTMAN, RAB11FIP1, RAD21, RAD51AP2, RANBP17, RAPGEF2, RASL11B, RB1CC1, RBM26, RBPMS, RELCH, RELL1, RIN2, RMND5A, RND3, RNF146, RNF217, RNGTT, ROCK2, RPS6KA2, RRAS2, RTN4, RTTN, SAMD12, SCARB2, SDC2, SDSL, SEC24B, SEL1L, SELENOP, SENP6, SEPSECS, SETBP1, SH3RF3, SLAIN2, SLC1A3, SLC25A27, SLC25A5, SLC6A6, SLC7A8, SLCO1C1, SLITRK4, SLX4IP, SMAP1, SMARCA2, SMOC2, SNAPC3, SNCA, SNX14, SOBP, SOCS2, SPATA6L, SPINK1, SPOCK1, SRCIN1, SRPX, ST3GAL6, ST8SIA5, STAG2, STAT4, STK24, SYTL2, TBC1D1, TBC1D4, TBC1D8, TBCK, TCEANC, TEC, TET2, TMEM236, TMEM71, TMTC1, TMX4, TPP2, TSC22D2, TSC22D3, TSHZ1, TTC39C, TTLL7, TUBA1A, TXK, TXLNB, TYRP1, UBAC2, UBE2D3, UGGT2, UNC80, USP25, USP53, VSTM4, WDR44, XPR1, YBX3, YTHDC1, YTHDF3, YWHAG, ZBTB20, ZC2HC1A, ZCCHC7, ZDHHC14, ZDHHC21, ZFHX4, ZFPM2, ZMAT1, ZNF292, ZNF407, ZNF516, ZNF704, ZNF727, ZNF736, ZNF827

Column: NIHMS1835045-supplement-Supp_table_11_8.xlsx-RBM20_control-Gene
Genes (259): ABCC4, ABCD2, ABCG2, ACADL, ADAMTSL1, ADGRL3, ADM, ALDH1A2, ALDH1L1, ALG13, ANKH, ANKRD33B, ANTXR2, ARGLU1, ARHGAP24, ARRB1, ASCC3, ASPG, ATAD2, ATOH8, ATP1B4, ATP2C1, ATPSCKMT, ATXN7L1, BACH2, BBX, BEX1, BICD1, BMP2K, C14orf132, C5AR1, C5orf46, CAST, CCDC171, CCDC82, CCNB1IP1, CD109, CDK14, CEP126, CHD7, CKB, CNTFR, COBL, COL16A1, COL4A5, CPED1, CTNND1, CYP2U1, DAAM2, DDX60, DIP2B, DIS3, DLD, DLGAP1, DNER, DOCK4, DOCK5, DPP4, DYNC1I1, DZIP3, EDA2R, EDNRA, EEF1A1, EPHA7, ERAP1, FAM135A, FAM13C, FARP1, FLACC1, FLNB, FMO5, FMR1, FNDC3B, GABRB1, GALNT18, GHR, GPR137C, GRIA3, GRID2, GTF2IRD1, HBA1, HBA2, HBB, HDX, HIBCH, HK2, HLTF, HMGN1, HNRNPA3, HSD17B4, HSPA4L, HTRA1, HYAL4, IFT74, IKZF2, IL7, INAFM2, INTU, IPO11, ITPR2, JAK2, KATNIP, KCNAB2, KDM3A, KIAA0825, KIZ, KLF9, KLHL36, KLHL4, KRABD3, L3MBTL4, LAMA3, LDLRAD4, LENG8, LMLN, LMO7, LPIN1, LRRC1, LTBP1, MAFK, MAGI2, MAML2, MAP2, MAP3K5, MAP3K7, MB21D2, MBNL3, MED12L, MID1, MLEC, MLLT3, MPDZ, MT-CO1, MT-CO3, MTM1, MYL4, NAAA, NDFIP2, NEB, NEDD4L, NEK1, NEURL1B, NPPA, NPPB, NPR3, OGT, OSBPL1A, OSBPL6, PAG1, PCDH9, PDCD1LG2, PDCD4, PDE3B, PDE8B, PDZD2, PGAP2, PHF3, PHIP, PHKA1, PIKFYVE, PLCE1, PPP2R2B, PRICKLE2, PRIMA1, PRKD1, PSMA1, PSME4, PTPN13, PTPN4, PUS7L, PWWP3B, RAB20, RANBP17, RBM26, RBMS3, REEP1, RHOBTB1, RHOBTB3, RIC1, RIMOC1, RNF150, RNF175, RPGR, RPS6KA6, RTN4, RTTN, SCLT1, SENP6, SH3BGRL2, SH3BP5, SH3RF3, SLC16A9, SLC17A5, SLC1A3, SLC22A5, SLC25A21, SLC25A27, SLC25A5, SLC38A6, SLC44A1, SLC44A5, SLC66A2, SLC6A6, SLC7A2, SLC7A8, SLX4IP, SMAD7, SMARCA2, SMC6, SNCA, SOBP, SOCS1, SOCS2, SOX18, SPINK1, SPMIP6, SPOCK1, SRPX, SYNE2, SYTL2, TASP1, TBC1D9, TET2, TMCC3, TMEM117, TMTC1, TNFSF13B, TNNI1, TPP2, TSC22D3, TTLL7, TUB, TUBE1, TWF1, UGGT2, UNC80, UPP1, UPRT, URB1, USP6NL, VASH1, VLDLR, VPS13A, WDR19, WNT9A, WWTR1, XPO1, YBX3, YTHDC1, YWHAG, ZBTB7C, ZC2HC1A, ZDHHC14, ZNF208, ZNF407, ZNF423, ZNF516, ZNF536, ZNF827

Column: NIHMS1835045-supplement-Supp_table_11_8.xlsx-TTN_control-Gene
Genes (502): ABAT, ABCC8, ABCG2, ABTB2, ACADL, ACE2, ACSL4, ACSS3, ACVR1, ADGRL3, AIMP1, AK3, AKTIP, ALDH1L1, ALG13, ANKRA2, ANKRD17, ANKRD33B, ANO5, ANTXR2, APC, APPL2, APTX, ARHGAP24, ARHGAP26, ARHGAP42, ARHGEF6, ARHGEF7, ARHGEF9, ARMC8, ARRDC3, ASCC3, ATAD2, ATG13, ATOH8, ATP10D, ATP2C1, ATP8A1, ATPSCKMT, ATXN7L1, AZIN1, BACH1, BACH2, BBX, BCL2, BCL2L2-PABPN1, BICD1, BLTP1, BMP2K, C11orf65, C14orf132, C16orf89, C1QTNF7, C1orf21, C21orf91, C5AR1, C5orf46, C6, CA8, CARS2, CASD1, CASP8, CAST, CAT, CBFB, CC2D2A, CCDC6, CCDC82, CCDC93, CCNB1IP1, CCNJL, CCSER1, CDC14A, CDC16, CDC37L1, CDKL5, CENPC, CEP44, CERS6, CFAP61, CHD7, CHIC2, CHKA, CHST3, CIP2A, CLASP1, CLEC16A, COLQ, COPS7B, CPED1, CRACR2A, CREB5, CRIM1, CYP2U1, DBT, DCBLD2, DCUN1D2, DDX60, DDX60L, DGKG, DHFR, DHRS3, DHRSX, DHX15, DLGAP4, DOCK5, DOP1A, DPP4, DPYSL2, DROSHA, DSC1, DYNC1I1, DZIP3, EDA2R, EDNRA, EFR3A, EGFR, ELOVL6, ELP4, EPB41L4B, EPB41L5, EPC2, EPG5, EPHA7, ERAP1, EXOC5, EXT1, EYS, FAM135A, FAM13A, FAM219A, FAM241A, FAM47E-STBD1, FARP1, FASTKD1, FAT4, FBXL3, FGD4, FGFR1OP2, FKBP5, FLACC1, FLG, FMO4, FMR1, FNDC3B, FNIP2, FOCAD, FOXO1, FOXO3, FRRS1, GABPB2, GABRB1, GCNA, GDAP1L1, GDPD4, GEN1, GIGYF1, GJA5, GLRB, GNL3L, GPCPD1, GPR137C, GPR173, GREB1L, GRIA3, GRK4, GSTCD, HBA2, HBP1, HDAC7, HEG1, HEPH, HERC3, HIBCH, HLTF, HMGCS1, HNRNPC, HNRNPD, HSD17B12, HTR2B, HUWE1, HYAL4, IFT74, IFTAP, IGSF9B, IKZF2, IL31RA, IL6ST, IL7, ILDR2, INTS13, INTU, IPO11, IPO5, IQSEC2, ITPR2, JAK2, KATNIP, KCNAB2, KCNJ3, KCNMB2, KCTD1, KDM3A, KHDC1, KIAA1217, KIFAP3, KLF9, KLHL13, KLHL3, KLHL36, KPNA4, KRABD3, LDLRAD4, LIFR, LIN7A, LMO7, LMOD1, LPCAT2, LRP1B, LRRCC1, LTBP1, LTN1, LYAR, MACROH2A1, MADD, MAGI2, MAOA, MAP1B, MAP2, MAP3K7, MAP3K7CL, MAP9, MATN2, MBNL1, MBNL3, MBOAT2, MCM6, MDN1, MED12, MED12L, MED14, MFAP3, MID1, MLF1, MON2, MSH4, MSMO1, MT-ATP6, MT-CO3, MT-ND5, MTFR1, MTM1, MTMR1, MTMR14, MTURN, MTUS1, MYLK, MYOZ2, NAAA, NCBP3, NCKAP5, NCKIPSD, NCOA2, NDFIP2, NEB, NEDD4L, NEK1, NEURL1B, NFATC2, NFE2L1, NIPBL, NMNAT3, NNT, NPAS3, NPPA, NPPB, NPR3, NSDHL, NSUN2, NUAK1, NXPE3, OCIAD1, OGFRL1, OPN4, ORC3, OSBPL1A, OSBPL6, OSGIN2, OXCT1, PALLD, PAQR3, PARD3B, PARP8, PAXIP1, PCCA, PCCB, PCDH9, PCMTD1, PCSK5, PDE3B, PDE7A, PDZD2, PEBP4, PGAP2, PHF21B, PHKA2, PHYHD1, PIK3C3, PIK3CB, PIK3IP1, PIK3R1, PIP4P2, PKD2, PLCE1, PLEKHA2, POLA1, POLB, POU6F2, PPM1B, PPM1L, PPP2CB, PPWD1, PRDM5, PREP, PRICKLE1, PRICKLE2, PRIMPOL, PRKAR2B, PRKD1, PRKDC, PROS1, PSMA1, PTPN11, PTPN14, PTPN3, PTPN4, PTPRM, PWWP3B, RAB11FIP1, RAB20, RAD21, RAI2, RAPGEF2, RARB, RARS2, RASSF9, RBM26, RBP2, RBPMS, REEP1, RELCH, RELL1, RERGL, RHOBTB1, RIDA, RIMOC1, RIN2, RIOK2, RMND5A, RND3, RNF146, RNF175, RNGTT, ROCK2, RPGR, RPS6KA2, RRAS2, RTTN, RUNDC3B, SAMD12, SAMHD1, SCARB2, SCGB3A2, SCLT1, SEL1L, SENP6, SERINC1, SETBP1, SETD3, SGCE, SH3BGRL2, SH3RF3, SHC4, SHOC1, SHROOM3, SLAIN1, SLAIN2, SLC15A4, SLC16A9, SLC17A5, SLC1A3, SLC25A29, SLC38A6, SLC48A1, SLC66A2, SLC6A6, SLC7A8, SLX4IP, SMARCA2, SMC6, SMIM8, SMOC2, SNAPC3, SNCA, SNX13, SOBP, SORT1, SOS2, SPIN1, SPINK1, SPMIP6, SPOCK1, SPRED2, SRCIN1, SRGAP3, SSPN, ST8SIA5, STAG2, STAT4, STK24, STRADB, SYNE3, TBC1D1, TBC1D4, TBC1D8, TBCK, TEC, TENM3, TEP1, TET2, TFDP2, THNSL2, TINAG, TMEM164, TMEM185A, TMEM71, TMTC1, TNS1, TPM3, TPP2, TRAK2, TRAPPC11, TRAPPC8, TRPC1, TRUB1, TSC22D2, TSC22D3, TSHZ1, TTLL7, TUBE1, TXK, TXLNB, UBAC2, UBR5, UGGT1, UGGT2, UNC80, UPK1B, UPRT, URB1, USO1, USP25, USP38, USP53, UST, VPS41, VSNL1, VSTM2L, VSTM4, WASHC2A, WASL, WDPCP, WDR12, WDR44, XPC, XPO1, XPR1, XRN1, YAF2, YBX3, YTHDC1, YTHDF3, YWHAG, ZBTB1, ZBTB16, ZCCHC18, ZDHHC14, ZDHHC21, ZMAT1, ZNF106, ZNF189, ZNF277, ZNF407, ZNF423, ZNF516, ZNF518A, ZNF532, ZNF622, ZNF727, ZNF736, ZNF81, ZNF827

Column: NIHMS1835045-supplement-Supp_table_57.xlsx-control_LMNA-Gene
Caption: cardiac NCs was limited by rarity of this cell type (Figs. 5A, S33, Table S53-**57**)
Genes (173): ABCA10, ABCB11, ACTN2, ADAMTS19, ADAMTS4, ADAMTS9, ADAMTSL2, ADAMTSL3, ADCY3, ADH1B, ADM, ADPRHL1, ADRA1A, AK5, AKR1C1, ANGPTL2, ANKRD2, APLNR, APOC1, APOD, ARHGEF3, B4GALNT3, BCL3, BHLHE40, BMPER, C1R, C1RL, C3, C7, CACNA1C, CACNA2D3, CACNB2, CAMK2D, CATSPERB, CCBE1, CCDC141, CCL2, CFD, CHRDL2, CHRM2, CLIC5, CNTN3, CNTN6, COL15A1, COL24A1, CTSC, DCLK1, DMD, EBF1, ELANE, EPHA5, EVA1B, FAM184A, FBLIM1, FBLN1, FGF10, FGF12, FGF7, FHL2, FHOD3, FILIP1, FMO2, G0S2, GALNT17, GAS2, GATA4, GBE1, GNA14, GPC5, GUCY1A1, HEY2, HGF, IER3, IER5L, IGF1, IGSF10, ISOC1, KAZN, KLHL31, LAP3, LDB3, LDLR, LMTK1, LRP1, LRP4, LRRC2, LSP1, MARCHF3, MARCKSL1, ME1, MEIS2, MGP, MGST1, MLIP, MRC2, MT-ATP6, MT-CO1, MT-CO2, MT-CO3, MT-CYB, MT-ND1, MT-ND2, MT-ND4, MYBPC3, MYH6, MYOM1, MYOM2, MYPN, NABP1, NAV3, NEXN, NFIC, NID2, NOVA1, NPPC, NR2F2, NRAP, NRP2, PAMR1, PAPSS2, PCDH7, PCOLCE, PDE1A, PDE3A, PDGFRB, PIM1, PIR, PLA2G2A, PLAU, PLCB3, PLCXD3, PLOD2, PPARGC1B, PPL, PPP1R1C, PRICKLE1, PRKG1, PTGFR, PTGIS, RARRES1, RBM20, RCC1, RELN, RIPOR3, RNF152, RYR2, SELENBP1, SFRP5, SGCG, SLC1A2, SLC8A1, SMYD1, SPAAR, STEAP2, TBX20, TC2N, TECRL, TENM2, TGFBR3, TMEM214, TNC, TNFAIP2, TNFAIP6, TNFSF14, TNNT2, TPM2, TTN, TUBB2B, TWIST2, UNC5C, WT1, ZNF521, ZNF70

Column: NIHMS1835045-supplement-Supp_table_57.xlsx-control_PKP2-Gene
Caption: cardiac NCs was limited by rarity of this cell type (Figs. 5A, S33, Table S53-**57**)
Genes (161): A4GALT, ABCA10, ABCA9, ABCB11, ADAMTS9, ADAMTSL2, ADCY3, ADH1B, ADM, AKR1C1, ANKRD1, AP1AR, AQP1, ARHGAP29, ARHGEF3, BHMT2, BMPER, BNC2, BTNL9, C1R, C1RL, C3, C7, CACNA1C, CACNA2D3, CACNB2, CATSPERB, CAV1, CCBE1, CCL2, CD34, CD36, CD38, CFD, CHRDL2, CHRM2, CLCN4, CLIC5, CNTN6, CNTNAP3B, COL15A1, CTNNA3, CTSC, DCLK1, DPT, DSP, DYSF, EGFL7, ELANE, EMCN, ENAH, EPHA6, FAM110B, FBLIM1, FBLN1, FGF10, FGF12, FGF7, FHL2, FILIP1, GAS2, GEM, GNA14, GPC5, GUCY1A1, GXYLT2, H4C3, HGF, ID2, IGF1, IGSF10, INHBA, ITGBL1, KAZN, LDB2, LDB3, LONRF3, LPCAT2, LRP4, LRRC2, LRRTM3, MARCKSL1, MAST4, MCTP2, ME1, MECOM, MEIS2, MEOX1, MGP, MGST1, MMP23B, MRC2, MT-ATP6, MT-ND1, MYBPC3, MYH6, MYOCD, MYOM1, MYOM2, NABP1, NAV3, NCALD, NEBL, NID2, NOVA1, NR5A2, NRAP, NUAK1, PCOLCE, PDE1A, PDE3A, PDGFRB, PIR, PKN3, PLA2G2A, PLCXD3, PLOD2, PPARGC1B, PPP1R1C, PRKG1, PTGFR, PTGIS, RARRES1, RASGRP3, RBM20, RFTN1, RHD, RIPOR3, RNF144B, RNF152, RYR2, SCARA5, SELENBP1, SERTAD4, SETBP1, SFRP5, SLC16A7, SLC7A6, SLC8A1, SMAD3, SOBP, SPAAR, STEAP2, STEAP4, SYNE3, SYNJ2, TBX18, TBX20, TCF25, TECRL, TIE1, TMEM108, TMOD1, TNFSF14, TSHZ2, TTN, TWIST1, TWIST2, UNC5C, WT1, ZNF521

Column: NIHMS1835045-supplement-Supp_table_57.xlsx-control_RBM20-Gene
Caption: cardiac NCs was limited by rarity of this cell type (Figs. 5A, S33, Table S53-**57**)
Genes (47): ABCA10, ABCB11, ADAMTS9, ADCY3, ADH1B, AK5, BMPER, C3, C7, CCBE1, CCL2, COL15A1, DACH1, DCLK1, EBF1, EMCN, EPHA6, FBLN1, FGF10, FGF7, GNA14, ID2, IER5L, KAZN, LDB2, LSAMP, MGST1, NOVA1, NR5A2, PAMR1, PDE1A, PIR, PLA2G2A, PRICKLE1, PTGFR, PTGIS, RARRES1, RFTN1, RIPOR3, SCARA5, SELENBP1, SLC9A3, SPAAR, ST8SIA1, TBX20, TNFAIP2, TSHZ2

Column: NIHMS1835045-supplement-Supp_table_57.xlsx-control_TTN-Gene
Caption: cardiac NCs was limited by rarity of this cell type (Figs. 5A, S33, Table S53-**57**)
Genes (88): ABCA10, ABCB11, ACSM1, ACSM3, ADAMTS9, ADAMTSL3, ADH1B, AKR1C1, ANGPTL4, ANGPTL7, APOD, ARHGAP6, BNC2, C1R, C3, C7, CACHD1, CCBE1, CCL2, CDH5, CFD, CHRDL2, COL24A1, COL4A4, COL6A1, CYSLTR2, CYYR1, DCLK1, EBF1, EBF2, ELANE, EPHA6, EPHB4, ERI2, FBLN1, FGF10, G0S2, GNA14, GRXCR2, HS6ST2, IFITM3, IGF1, IGFBP4, INSRR, KAZN, KSR2, LDB2, LDHA, LRP4, ME1, MGP, MGST1, MOXD1, MRC2, MT-ND1, NAV3, PCOLCE, PDE1A, PDGFRB, PID1, PIR, PKP4, PLA2G2A, PLA2G5, PLAU, PLCG2, PLCXD3, PTGFR, PTGIS, RARRES1, RASGRF2, RNF144B, RNF152, SCARA5, SLC1A2, SLC9A9, SNED1, SNX12, SPP1, STX16, TBX18, TLL1, TNC, TNFAIP6, TSHZ2, UNC5C, VEGFD, VIT

Column: NIHMS1835045-supplement-Supp_table_52_9.xlsx-PKP2_control-Gene
Genes (5): APBA2, CCL4, CNOT6L, CRYBG1, TXNIP

Column: NIHMS1835045-supplement-Supp_table_52_9.xlsx-TTN_control-Gene
Genes (6): ACTA1, FKBP5, GTF2E1, NPPB, PDK4, TXNIP

Column: NIHMS1835045-supplement-Supp_table_65_1.xlsx-control_LMNA-Gene
Genes (47): ANGPTL4, C7, CAMK1D, CD44, CES4A, CLMP, CLSTN3, CYP3A5, DLAT, DTNA, ENPP2, EXT1, F3, GADD45A, GRK3, IGF1, IGFBP4, IGFBP5, ITIH5, KCNK6, LPIN1, MAGI1, MEST, MGAT3, MITF, MMP19, MT1A, MT1M, NR3C1, OSMR, PGM3, PODN, PREX2, PRICKLE1, PTEN, PTX3, PYGB, RSU1, RTN4RL1, SLC1A3, SOCS2, SRPX, STOX1, TNS3, VEPH1, ZBTB7C, ZNF423

Column: NIHMS1835045-supplement-Supp_table_65_1.xlsx-control_PKP2-Gene
Genes (7): ABCD2, CALB2, CES4A, MEST, MT1M, PTX3, SLC1A3

Column: NIHMS1835045-supplement-Supp_table_52_5.xlsx-control_PVneg-Gene
Genes (6): AREG, CNOT6L, FGF12, PELI2, SLC26A5, SNCA
